Paper: PMC4557936
Gene lists read by software from the paper's tables and supplementary files (Rummagene). Names were converted to human gene symbols, whatever the organism studied; row order is not kept.

Column: pone.0136776.s013.docx-0-Gene; pone.0136776.s005.docx-0-Locus_Symbol
Caption: results were significant for all tested genes, except for CTSD gene in spleen samples (**S9 Table**)  Differential expression results of the genes analysed in spleen and skin samples from animals showing extreme IRs using real-time PCR (P<0.09).(DOCX)  Click here for additional data file
Genes (13): ACTB, ADAMTSL1, ATP12A, CD3E, CD7, CTSD, GAPDH, GSAP, H6PD, MAD2L1, SOX13, SPTSSA, UBASH3A

Column: pone.0136776.s006.xlsx-SPLEEN-Table_S2_Loci_differentially_expressed_between_animals_with_extreme_IR_in_spleen_sheet_SPLEEN_and_skin_sheet_SKIN
Caption: IR samples than in low IR samples and 88 down-regulated (Fig 2B, Table 3, **S2 Table**)  Loci differentially expressed between animals with extreme IR in spleen (sheet SPLEEN) and skin (sheet SKIN).(XLSX)  Click here for additional data file
Genes (17): COL1A2, COL6A1, COX19, CTSD, GPR156, MADCAM1, MAP7, ME1, PAPSS1, SOX13, SPTSSA, TGFBR3, TIMD4, TMEM37, TPT1, TXNDC5, ZDHHC8

Column: pone.0136776.s006.xlsx-SKIN-Table_S2_Loci_differentially_expressed_between_animals_with_extreme_IR_in_spleen_sheet_SPLEEN_and_skin_sheet_SKIN
Genes (587): AARS1, ABCA1, ABCD2, ABCG4, ABHD14A, ACOD1, ACSBG2, ACSL4, ACTN1, ACTR2, ADAM10, ADAMTS2, ADAMTS7, ADAMTSL1, ADNP, AEBP1, AIF1L, AK7, ALDH18A1, AMDHD1, ANP32E, ANXA6, APOD, AQR, AREG, ARGLU1, ARHGAP11A, ARHGAP15, ARHGAP45, ARHGDIB, ARID3A, ARMC7, ARPC1B, ASCC1, ASPM, ASPN, ASS1, ATF1, ATP12A, ATP2A3, ATP5F1A, ATP5MC3, ATP6AP1, ATP6V0D2, ATP8B1, ATRN, B3GNT4, BATF, BAZ1B, BCAT1, BMP2K, BRCA2, BRPF3, BSG, BUB1, BUB1B, C1QA, C1QTNF6, CAPRIN1, CARHSP1, CBFB, CBX3, CBX4, CBX7, CCDC80, CCL17, CCL19, CCL4, CCNE2, CCR4, CCR8, CD164, CD200R1, CD226, CD247, CD3D, CD3E, CD4, CD5, CD7, CD74, CD79B, CDC20, CDC45, CDK2, CDKN2C, CDT1, CENPC, CENPE, CENPF, CENPM, CENPO, CERKL, CHD5, CHL1, CHST2, CIP2A, CIT, CKS1B, CLMP, CLSPN, CLTA, CMTM3, COL12A1, COL1A2, COL2A1, COL3A1, COL4A2, COL5A1, COL5A2, COL6A1, COL6A2, COL6A3, COLEC12, COMP, CORO1C, COTL1, CP, CPN2, CPSF3, CRTAC1, CSE1L, CSF1R, CTBP1, CTLA4, CTSC, CTSD, CTSS, CTU2, CXCL14, CXCR5, CYB561A3, CYP21A2, CYRIA, CYTH1, CYTIP, DAPK1, DCK, DEF6, DEK, DENND10, DERA, DGKD, DGKZ, DHFR, DHRS7, DHX15, DLGAP5, DNASE2, DNASE2B, DOCK10, DOCK11, DOCK2, DOCK8, DOK2, DSN1, DUSP10, DUSP4, DUT, E2F1, E2F5, EDEM2, EEF2, EFHD2, EGR1, ELMO1, ELN, ELOA, EME1, EPB41, EPRS1, ERCC6L, EREG, ESPL1, ETV4, EXO1, EXT2, F5, FANCD2, FAP, FBLN1, FBLN2, FGD3, FGF16, FHL1, FKBP10, FLI1, FMNL1, FNBP1, FSTL1, FUT7, GASK1A, GCC1, GCLC, GCNT1, GDI2, GEN1, GFI1, GINS2, GIT2, GLDN, GLIPR1, GLT8D2, GMIP, GMPS, GOLGA7, GPI, GPNMB, GPR146, GPR171, GPR174, GPR18, GPR183, GPR35, GPX7, GRAP, GRAP2, GRK3, GSAP, GTSE1, GUSB, H2AZ2, H6PD, HAUS8, HCLS1, HDAC2, HIC1, HIVEP1, HMGB1, HMGN2, HMOX1, HNF1A, HNRNPK, HPS5, HSD17B2, HTRA1, IARS1, ICOS, ID2, IFI30, IFNAR1, IFNAR2, IGF2, IGF2BP3, IGSF10, IGSF6, IL21R, IL2RA, IL2RG, IL7R, IL9R, INCENP, INPP5D, IPO8, IQGAP2, IRAG2, IRF2BP2, ITGA4, ITGB1, ITGB2, ITK, JAK3, JAKMIP1, JCHAIN, JMJD7, KCNK5, KCNQ1, KDELR2, KDR, KIF11, KIF15, KIF20A, KIF21B, KIF4A, KLF12, KLHL18, KLHL36, KLHL42, KNL1, KPNA2, KRT75, KYAT3, LAG3, LAMA4, LAMP3, LAPTM5, LARP6, LBR, LCP1, LCP2, LGMN, LHFPL2, LIMD1, LIMD2, LINGO1, LIPA, LMNB1, LOX, LOXL2, LRP5, LRPAP1, LRRC17, LRRC32, LSM4, LSP1, LYSMD2, LYZ, MAD2L1, MAD2L1BP, MAMDC2, MAN2B2, MAP2K2, MAP3K5, MAP4K4, MAPK9, MAPKAPK2, MASTL, MBOAT1, MCM3, MCM5, MCM6, ME1, ME3, MEF2C, MEP1A, MERTK, MFAP3L, MGP, MIEN1, MIPEP, MKI67, MMP23B, MMP7, MPP1, MPP7, MRC2, MRPS14, MRPS35, MSL1, MSN, MSTO1, MTAP, MTFR2, MTPN, MXRA5, MYB, MYD88, MYH9, MYLIP, MYOF, MZB1, NAA20, NAGA, NAIF1, NASP, NCAPD2, NCAPG2, NCAPH, NCAPH2, NDC80, NID1, NINJ1, NLRC3, NMT2, NNT, NOS2, NPL, NRCAM, NT5C1B, NUCB2, NUP210, ODF2, OGDH, OGN, OLFM3, OLFML3, OMD, ONECUT3, ORAI2, OTOA, OTUD7A, P2RY8, P4HA3, PAK1IP1, PALD1, PAPSS1, PARVG, PATJ, PBK, PCNA, PCSK1, PDE3B, PDE7B, PELO, PGK1, PHF19, PHOSPHO1, PIK3AP1, PIK3CD, PINLYP, PIP4K2A, PLA2R1, PLCG1, PLCG2, PLCXD1, PLD4, PLEKHA2, PLEKHF1, PLEKHO1, PLK1, PLXNC1, POGLUT3, PPIA, PPIB, PPP6R2, PRC1, PRDX4, PRELP, PREP, PRF1, PRKCB, PRKCQ, PRR5, PRSS2, PTPN6, PTPN7, PTPRC, PTTG1IP, QPCT, RAB37, RAB38, RAB3GAP2, RAB44, RABGGTB, RAC2, RACGAP1, RAD51, RANGAP1, RASA3, RASGRP1, RASSF2, RASSF5, RBBP4, RBM15, RBM6, RCAN3, RCC2, RCN1, RCSD1, RDH8, RFC1, RHOG, RILPL2, RNASEL, RPA1, RPL15, RPL22L1, RPL27A, RPN2, RPS15, RPS23, RRBP1, RRM2, S1PR4, SAMSN1, SASH3, SASS6, SAT1, SCFD1, SDCBP, SEC24D, SELENOP, SELP, SEMA3D, SEPTIN6, SEPTIN9, SESN1, SESN3, SFPQ, SFRP4, SFXN1, SH2D2A, SH3BP4, SH3GL3, SH3KBP1, SKAP1, SLC12A4, SLC24A4, SLC29A3, SLC35G2, SLC38A6, SLC43A3, SLC4A8, SLC5A10, SLITRK6, SMC2, SMC4, SMCR8, SNAP91, SOCS1, SOCS5, SPARC, SPC25, SPCS3, SPG11, SPG21, SPI1, SPINK5, SPON2, SQLE, SRGN, SRSF1, SRSF2, SSR2, STAB1, STAT4, STIL, STK10, STK38, STMN1, SULT1B1, SYK, SYNGR2, SYTL3, TBC1D2B, TBC1D4, TBXA2R, TENT5A, TESC, TFRC, TGFBR2, TGM3, THBS2, TIMP2, TIPE1, TLN1, TLR6, TMEM120B, TMEM131L, TMEM156, TMEM181, TMEM26, TMEM64, TMPO, TNC, TNFRSF13C, TNFRSF18, TNFRSF1B, TNFRSF25, TNFRSF9, TNFSF4, TNIK, TNRC6C, TOP2A, TPX2, TRABD, TRAF3IP3, TREM2, TRHDE, TRIM59, TRMT61B, TRPC1, TSN, TTC32, TTYH2, TXK, TXNDC5, UBASH3A, UBE2C, UBR2, UBXN4, UNC50, UTP3, VEGFD, VLDLR, VPS26A, VRK1, VSIG4, WDFY4, WEE2, YBX1, ZAP70, ZFHX4, ZNF217, ZNF281, ZNF469, ZYX

Column: pone.0136776.s007.xlsx-TableS3-Unnamed_2
Caption: samples respectively, 585 shared significant homology with chicken genes encoding proteins of known function (**S3 Table**)  Gene list report on the 582 up-regulated and 47 down-regulated (0 ≤ q ≤ 0.5) partridge sequences that shared significant homology with chicken genes encoding proteins of known function. In blue: differentially expressed genes in spleen. In orange: differentially expressed genes in skin. In dark blue or orange: genes for which DAVID Functional Annotation Cluster (FAC) analysis produced enriched functional clusters under high stringency conditions (see S4 Table).(XLSX)  Click here for additional data file
Genes (598): AARS1, ABCA1, ABCD2, ABCG4, ABHD14A, ACOD1, ACSBG2, ACSL4, ACTN1, ACTR2, ADAM10, ADAMTS2, ADAMTS7, ADAMTSL1, ADNP, AEBP1, AIF1L, AK7, ALDH18A1, AMDHD1, ANP32E, ANXA6, APOD, AQR, AREG, ARGLU1, ARHGAP11A, ARHGAP15, ARHGAP45, ARHGDIB, ARID3A, ARMC7, ARPC1B, ASCC1, ASPM, ASPN, ASS1, ATF1, ATP12A, ATP2A3, ATP5F1A, ATP5MC3, ATP6AP1, ATP6V0D2, ATP8B1, ATRN, B3GNT4, BATF, BAZ1B, BCAT1, BMP2K, BRCA2, BRPF3, BSG, BUB1, BUB1B, C1QA, C1QTNF6, CAPRIN1, CARHSP1, CBFB, CBX3, CBX4, CBX7, CCDC80, CCL17, CCL19, CCL4, CCNE2, CCR4, CCR8, CD164, CD200R1, CD226, CD247, CD3D, CD3E, CD4, CD5, CD7, CD74, CD79B, CDC20, CDC45, CDK2, CDKN2C, CDT1, CENPC, CENPE, CENPF, CENPM, CENPO, CERKL, CHD5, CHL1, CHST2, CIP2A, CIT, CKS1B, CLMP, CLSPN, CLTA, CMTM3, COL12A1, COL1A2, COL2A1, COL3A1, COL4A2, COL5A1, COL5A2, COL6A1, COL6A2, COL6A3, COLEC12, COMP, CORO1C, COTL1, COX19, CP, CPN2, CPSF3, CRTAC1, CSE1L, CSF1R, CTBP1, CTLA4, CTSC, CTSD, CTSS, CTU2, CXCL14, CXCR5, CYB561A3, CYP21A2, CYRIA, CYTH1, CYTIP, DAPK1, DCK, DEF6, DEK, DENND10, DERA, DGKD, DGKZ, DHFR, DHRS7, DHX15, DLGAP5, DNASE2, DNASE2B, DOCK10, DOCK11, DOCK2, DOCK8, DOK2, DSN1, DUSP10, DUSP4, DUT, E2F1, E2F5, EDEM2, EEF2, EFHD2, EGR1, ELMO1, ELN, ELOA, EME1, EPB41, EPRS1, ERCC6L, EREG, ESPL1, ETV4, EXO1, EXT2, F5, FANCD2, FAP, FBLN1, FBLN2, FGD3, FGF16, FHL1, FKBP10, FLI1, FMNL1, FNBP1, FSTL1, FUT7, GASK1A, GCC1, GCLC, GCNT1, GDI2, GEN1, GFI1, GINS2, GIT2, GLDN, GLIPR1, GLT8D2, GMIP, GMPS, GOLGA7, GPI, GPNMB, GPR146, GPR156, GPR171, GPR174, GPR18, GPR183, GPR35, GPX7, GRAP, GRAP2, GRK3, GSAP, GTSE1, GUSB, H2AZ2, H6PD, HAUS8, HCLS1, HDAC2, HIC1, HIVEP1, HMGB1, HMGN2, HMOX1, HNF1A, HNRNPK, HPS5, HSD17B2, HTRA1, IARS1, ICOS, ID2, IFI30, IFNAR1, IFNAR2, IGF2, IGF2BP3, IGSF10, IGSF6, IL21R, IL2RA, IL2RG, IL7R, IL9R, INCENP, INPP5D, IPO8, IQGAP2, IRAG2, IRF2BP2, ITGA4, ITGB1, ITGB2, ITK, JAK3, JAKMIP1, JCHAIN, JMJD7, KCNK5, KCNQ1, KDELR2, KDR, KIF11, KIF15, KIF20A, KIF21B, KIF4A, KLF12, KLHL18, KLHL36, KLHL42, KNL1, KPNA2, KRT75, KYAT3, LAG3, LAMA4, LAMP3, LAPTM5, LARP6, LBR, LCP1, LCP2, LGMN, LHFPL2, LIMD1, LIMD2, LINGO1, LIPA, LMNB1, LOX, LOXL2, LRP5, LRPAP1, LRRC17, LRRC32, LSM4, LSP1, LYSMD2, LYZ, MAD2L1, MAD2L1BP, MADCAM1, MAMDC2, MAN2B2, MAP2K2, MAP3K5, MAP4K4, MAP7, MAPK9, MAPKAPK2, MASTL, MBOAT1, MCM3, MCM5, MCM6, ME1, ME3, MEF2C, MEP1A, MERTK, MFAP3L, MGP, MIEN1, MIPEP, MKI67, MMP23B, MMP7, MPP1, MPP7, MRC2, MRPS14, MRPS35, MSL1, MSN, MSTO1, MTAP, MTFR2, MTPN, MXRA5, MYB, MYD88, MYH9, MYLIP, MYOF, MZB1, NAA20, NAGA, NAIF1, NASP, NCAPD2, NCAPG2, NCAPH, NCAPH2, NDC80, NID1, NINJ1, NLRC3, NMT2, NNT, NOS2, NPL, NRCAM, NT5C1B, NUCB2, NUP210, ODF2, OGDH, OGN, OLFM3, OLFML3, OMD, ONECUT3, ORAI2, OTOA, OTUD7A, P2RY8, P4HA3, PAK1IP1, PALD1, PAPSS1, PARVG, PATJ, PBK, PCNA, PCSK1, PDE3B, PDE7B, PELO, PGK1, PHF19, PHOSPHO1, PIK3AP1, PIK3CD, PINLYP, PIP4K2A, PLA2R1, PLCG1, PLCG2, PLCXD1, PLD4, PLEKHA2, PLEKHF1, PLEKHO1, PLK1, PLXNC1, POGLUT3, PPIA, PPIB, PPP6R2, PRC1, PRDX4, PRELP, PREP, PRF1, PRKCB, PRKCQ, PRR5, PRSS2, PTPN6, PTPN7, PTPRC, PTTG1IP, QPCT, RAB37, RAB38, RAB3GAP2, RAB44, RABGGTB, RAC2, RACGAP1, RAD51, RANGAP1, RASA3, RASGRP1, RASSF2, RASSF5, RBBP4, RBM15, RBM6, RCAN3, RCC2, RCN1, RCSD1, RDH8, RFC1, RHOG, RILPL2, RNASEL, RPA1, RPL15, RPL22L1, RPL27A, RPN2, RPS15, RPS23, RRBP1, RRM2, S1PR4, SAMSN1, SASH3, SASS6, SAT1, SCFD1, SDCBP, SEC24D, SELENOP, SELP, SEMA3D, SEPTIN6, SEPTIN9, SESN1, SESN3, SFPQ, SFRP4, SFXN1, SH2D2A, SH3BP4, SH3GL3, SH3KBP1, SKAP1, SLC12A4, SLC24A4, SLC29A3, SLC35G2, SLC38A6, SLC43A3, SLC4A8, SLC5A10, SLITRK6, SMC2, SMC4, SMCR8, SNAP91, SOCS1, SOCS5, SOX13, SPARC, SPC25, SPCS3, SPG11, SPG21, SPI1, SPINK5, SPON2, SPTSSA, SQLE, SRGN, SRSF1, SRSF2, SSR2, STAB1, STAT4, STIL, STK10, STK38, STMN1, SULT1B1, SYK, SYNGR2, SYTL3, TBC1D2B, TBC1D4, TBXA2R, TENT5A, TESC, TFRC, TGFBR2, TGFBR3, TGM3, THBS2, TIMD4, TIMP2, TIPE1, TLN1, TLR6, TMEM120B, TMEM131L, TMEM156, TMEM181, TMEM26, TMEM37, TMEM64, TMPO, TNC, TNFRSF13C, TNFRSF18, TNFRSF1B, TNFRSF25, TNFRSF9, TNFSF4, TNIK, TNRC6C, TOP2A, TPT1, TPX2, TRABD, TRAF3IP3, TREM2, TRHDE, TRIM59, TRMT61B, TRPC1, TSN, TTC32, TTYH2, TXK, TXNDC5, UBASH3A, UBE2C, UBR2, UBXN4, UNC50, UTP3, VEGFD, VLDLR, VPS26A, VRK1, VSIG4, WDFY4, WEE2, YBX1, ZAP70, ZDHHC8, ZFHX4, ZNF217, ZNF281, ZNF469, ZYX
